Paper: PMC10582660
Gene lists read by software from the paper's tables and supplementary files (Rummagene). Names were converted to human gene symbols, whatever the organism studied; row order is not kept.

Column: CTS-16-1779.nxml--Transporter
Caption: standard two‐fold cutoff at all tested conditions. Specifically, the fold‐accumulation of raloxifene ranged from 1.14–1.**3**  Inhibition of uptake and efflux transporters by the green tea extractNTCPOAT1OAT3OATP1B1OATP1B3OATP2B1OCT1OCT2BCRPBSEPMATE1MATE2‐KMRP2MRP3P‐gp
Genes (9): SLCO1B1, SLC22A8, SLC10A1, ABCG2, SLC47A1, ABCC3, SLCO2B1, SLCO1B3, ABCB11
